Paper: PMC10011129
Source: Rummagene, which extracts columns of genes from supplementary tables. Genes are given as human symbols even where the study used another organism, and not in the table's order.

Column: 41588_2023_1313_MOESM4_ESM.xlsx-SuppTable3-Escape_Genes
Caption: applied SOPRANO to 33 cancer types from The Cancer Genome Atlas (TCGA) (Supplementary Tables **1**)  Supplementary Tables 1–6,
Genes (88): KIR2DL3, B2M, HLA-DRB4, IFI30, HLA-C, PSMB10, HLA-DQB1, CD74, HLA-B, HSPA4, NFYA, KIR2DS2, TAP1, PSME3, CD8A, KIR2DS1, CALR, HLA-E, HSPA8, HLA-DMB, KLRC2, PSMB8, LGMN, HLA-A, TAP2, ERAP2, HLA-DRB1, HLA-DQA1, HLA-DOA, PSMB11, KLRD1, FAS, HSPA6, HLA-G, HLA-DRA, KIR2DS4, IFNG, HLA-DMA, HSPA1L, RFXAP, PSME1, KLRC1, KIR2DL2, CD4, HSPA1A, HSPA2, CTSS, CTSL, HLA-DOB, KIR3DL2, TNF, NFYC, HLA-DQA2, NFYB, TAPBP, HSP90AA1, HLA-F, KIR2DL1, KLRC3, KIR3DL3, IRF1, PSMA7, PDIA3, HSPA5, PSMF1, RFX5, HSPBP1, HSP90AB1, CD8B, KIR2DS5, KIR3DL1, CTSB, MEX3B, HSPA1B, ERAP1, HLA-DRB5, PSME2, HLA-DPB1, KIR2DL4, PSMB9, HLA-DPA1, CANX, KLRC4, CIITA, CREB1, PSMB6, HLA-DRB3, RFXANK

Column: 41588_2023_1313_MOESM4_ESM.xlsx-SuppTable6-gene_name
Caption: applied SOPRANO to 33 cancer types from The Cancer Genome Atlas (TCGA) (Supplementary Tables **1**)  Supplementary Tables 1–6,
Genes (81): PSMB9, CTSS, CTSB, HSPA1L, CD8B, RFXAP, PDIA3, KIR3DL3, HSPA6, HSPA1A, KLRC1, ERAP2, KIR2DL1, CREB1, PSMB8, PSMB11, HLA-A, HLA-DOA, NFYB, HLA-DQA2, HLA-C, CALR, CD8A, HSP90AB1, ERAP1, HLA-DQB1, HSPA1B, PSME2, HLA-DMB, HSPA2, PSMF1, IRF1, HLA-G, HLA-DRA, KLRC4, HSPA5, KIR2DL3, HLA-DPB1, RFXANK, PSME3, HSPBP1, KLRC3, HLA-E, IFNG, HLA-DQA1, HLA-DRB5, CD4, HLA-F, KIR3DL1, HLA-DMA, HSPA4, TAP2, CIITA, HLA-DRB1, CD74, PSMB10, CTSL, TNF, KIR3DL2, FAS, NFYC, PSMB6, MEX3B, HSPA8, B2M, KLRC2, KLRD1, HLA-DPA1, TAPBP, CANX, NFYA, TAP1, RFX5, HSP90AA1, HLA-DOB, PSMA7, PSME1, KIR2DL4, LGMN, IFI30, HLA-B
